Paper: PMC12390769 (part 20 of 23)
Gene lists read by software from the paper's tables and supplementary files (Rummagene). Names were converted to human gene symbols, whatever the organism studied; row order is not kept.

Column: CTM2-15-e70449-s002.xlsx-Table_S18-Unnamed_784
Genes (534): PHGDH, OSBP, MAP2, NUDT5, GNG2, QDPR, PMP2, KCNMA1, DGKQ, SYN1, HYOU1, IPO7, CRBN, PSD3, GPRIN1, SYNPO, RBP1, PLXNA4, PAICS, HAPLN2, PARP1, MTHFD1, MAPK3, NAXE, SYT1, MACROH2A1, LMNA, PRPF8, PCLO, YIF1B, NIPSNAP3A, PRKCG, SNRPD3, SCO1, IDH2, CCT2, SIRT2, GSN, TLN1, OLFM1, ATP6V1G2, WDR13, MPO, CCDC88A, XRCC6, TNPO1, EIF3E, HBA2, ANXA1, ACTA1, ENDOD1, CBR1, FARSB, PRKAR1B, NTM, NNT, APOD, GUK1, LYSMD1, SLC25A22, SYT7, MBP, CD9, PSMB5, LGI3, CLIC4, ABI2, PTGES3, MAT2A, MYH9, RDX, TJP2, BCKDHB, CAMK2D, ROGDI, SCG3, GALC, NCKAP1, SLC1A4, AARS1, AP2A2, PKM, RAP2B, TGM2, GARS1, RPS5, GNAO1, CNDP2, SDHA, ITPKA, CRAT, AP2A1, RASGRF2, DPP3, SEPTIN10, HNRNPD, CACNG3, CAMLG, ZYX, SV2B, SFXN3, GART, PRMT5, NUMBL, DPYSL3, ACAN, NUCLEOLIN, WASF1, C2CD4C, CTBP1, HNRNPM, DOCK9, SRCIN1, CBARP, GNAQ, SEPTIN11, LGI1, GLUL, MYH11, TMEM65, RPL23, LAP3, PIR, TBC1D24, NFASC, AFG3L2, BCAS1, SRR, EFR3B, NECTIN1, ISOC1, ANLN, IGSF21, DPYSL2, MAP6, SLC4A10, STXBP5, AKAP5, GABBR2, VPS35, CACNA1E, RAB6B, PGK1, NUMA1, HSPA1B, AP2M1, GALK1, STX7, SFXN5, TRA2B, ACO1, BIN1, TTPAL, PGLS, PFAS, TTLL12, DNM1, LANCL1, NEFM, NCAM2, UBE2D1, PCSK1N, VAPB, SERPINB6, BANF1, TUBA8, DPP6, SYNGR3, SEPTIN4, PSMC3, PDHA1, ATP6V0A1, ETF1, COL6A1, GFRA2, NDRG1, CRYL1, PSMD6, ATP6V1A, HNRNPU, CAMK2A, TUBB2A, PLS3, RPL12, NSF, EIF4A1, PPP3CC, SRSF7, EEF1D, GGT7, CACNA2D1, RHOG, NAP1L4, ATP6V1F, VAT1, NADK2, GAP43, PFN1, PDE2A, VPS26B, PEF1, TRAPPC10, MTCH2, PIK3R4, GPM6A, SLC30A3, APMAP, BDH1, LIN7C, PLCD1, H4C2, MT3, LMNB2, PPP6R3, COPA, EFTUD2, PRPSAP2, BASP1, MX1, HIP1, DLGAP1, ATL1, CEP170B, PRRT2, IQGAP1, GPD1, IQSEC2, BKGD, NPM1, ICAM5, MYL6, ANK2, EPB41L1, PDHX, CPPED1, FSD1L, SH3GL2, PSIP1, MAGI2, SNX6, FLOT1, RTN1, CTNNA2, DBNL, GCLC, NOP58, SACM1L, SLC17A7, LRRFIP2, FLII, MVP, CNP, HEBP1, ERLIN2, SLC25A4, GPX1, CCT4, RTN3, PACSIN1, NEFL, DDX39B, SLC44A1, SLC12A2, MIX23, IDH3B, GJB6, WASHC5, ACLY, MATR3, CHMP4A, RAB1B, NAPEPLD, AIFM3, LPCAT1, ATP5PF, DCAF7, TAGLN3, FGF1, PLD3, UBA6, DLG2, NELL2, CFL2, CHCHD6, SIRPA, TUBA4A, ANXA6, NANS, DHX9, AMER2, MECR, RUVBL1, KHSRP, MAG, CRYAB, PHF24, ME1, SNX17, SARS1, LGALS3BP, XRCC5, TSLIG3B, SYN2, CADPS, FASN, CCK, IARS1, FMNL2, ARHGAP35, MTAP, EPHA4, ACAA1, PRXL2B, FBXL16, OPALIN, CUTA, HDGF, MPP2, HSPA4, DDX1, ANXA2, CRIP2, KHDRBS1, AKR7A2, NAPG, ATP2B4, DMWD, ENO2, MPP1, PANK4, NDUFB4, PPT1, SEPTIN5, HSPA2, ANKS1B, FXYD6, SAMHD1, SV2A, PRELP, AP3B2, APBA1, GRSF1, ATP6V1E1, SLC60A1, SEPTIN3, PIP4K2A, AKAP1, MYH14, ILF2, FLNB, HUWE1, H1-4, CKMT1B, CAB39, FERMT2, SETD3, RAB3C, NMRAL1, ACTR2, PCBP1, LIMCH1, TAGLN2, MAP4, ADSS2, HDDC2, EIF2B4, TMPO, ESD, PNP, PCP4, H1-0, H3-3A, MECP2, EIF3A, STXBP6, SYNGAP1, DYNC1I2, DLG4, ALDH5A1, USP9X, SNCG, ATP2A2, ENPP6, RAP2A, MCRIP1, PIP5K1C, CCDC177, CYFIP2, TPPP, CARNS1, MOG, GDAP1, RBM39, OSBPL1A, ALAD, CLASP2, MARCKSL1, EVL, PIK3R1, CTNND2, STX12, NEFH, UFL1, INF2, CAP2, DNPEP, SORBS1, ANXA5, MAST1, APEX1, PIP4P2, LRRC57, PTMA, FN3K, STT3B, MMAA, PCDH1, RIDA, CA1, DMTN, CYB5R2, SGPL1, APLP2, DPP10, HDHD2, ALDH1A1, SLC8A2, KARS1, SCAMP4, FTH1, KCNAB2, AHSA1, HRAS, AK4, ADGRL1, ERMN, GLTP, CA2, HSPG2, HNRNPUL2, ATXN10, PDIA6, CUL1, SLC25A13, ITPA, APP, SLC6A1, RNH1, COX7A2, SNRPD1, NT5DC3, DDAH2, PSMD4, KIF5B, LY6H, PSMC5, QKI, TPR, HADHA, ACTN2, PLXNA1, ANP32E, NAPB, WDR7, ATOX1, SYNJ1, DNM1L, LCP1, HSDL2, PPP3CB, LLGL1, AP3S1, FLNA, STXBP3, TSPAN15, FABP3, COPS6, LAMC1, GDI2, PRKAR1A, INA, ARPP19, ADCY1, CHL1, L1CAM, H2BC7, NDUFA12, SYNRG, IDH3A, SLC1A2, CAT, CDC42, RPH3A, ASPA, ATIC, GPC1, PADI2, SCN2A, SH3GL3, CFL1, BID, LASP1, ACTN1, CCDC6, NIPSNAP1, C2CD2, HNRNPR, UBE2L3, APOE, DLST, MYO1D, LSAMP, BAIAP2, CNTN2, PLEKHB1, QPRT, CAPZA1, FNTA, PRRT3, HP1BP3, CD99L2, HNRNPK, PDPK1, GDA, CBX5, MRPS30, GPD1L, AUH, UBXN6, SH3GLB2, DBN1, EEA1, CYB5R1, PSME1

Column: CTM2-15-e70449-s002.xlsx-Table_S18-Unnamed_791
Genes (513): EVL, QKI, ANXA1, SH3GL3, CA2, STK11, GNG2, ADCY2, KIAA0513, PIP5K1C, TPP2, PCBP1, PRKCG, C1QB, CAP2, ARMC1, ROGDI, DPP6, ACTR2, ATL1, CA4, ATP6V1C1, YARS2, ITPR1, ACAN, PDE12, HABP4, LYRM7, AK4, BCKDK, RDX, TRAPPC10, ENPP6, ALAD, NCKAP1, AUP1, PIP4K2A, MACROH2A1, SEPTIN5, ALDH4A1, HNRNPUL2, GUK1, ZYX, DAAM1, PDE2A, LPCAT1, KCNA2, HPCAL4, OSBPL1A, NELL2, GJB6, RCN2, FLOT2, CDH10, APMAP, NPM1, PSMD4, RPS4X, PSME2, CAMK4, IDS, ERC2, ABHD12, FLNA, PRKAR1A, HSPA4, EIF3I, OGT, ELMO1, NUMA1, SNCG, MARK3, MTAP, ADGRL1, VCL, PGK1, TMEM245, EIF4G1, NEFM, WDR7, MYCBP2, TTPAL, STX17, ATP8A1, FLOT1, DMWD, NUP93, YWHAH, ATP6V0A1, MAPK3, HSD17B12, CORO1A, COPA, GRIN2A, ADD2, CDC50A, PGM1, MAP2K1, ADGRL3, RASAL1, PPA1, COMT, ALDH1A1, PCSK1N, CLASP2, CTBP1, BAIAP2, ATP6V1A, SHANK3, EHD3, NCAM1, AHSA1, DMTN, BASP1, DMXL2, PGM2L1, TTC7B, PPP3CB, AGRN, INPP4A, PTPRN2, H2AC6, TECPR2, LASP1, HMOX2, GNAO1, CCS, CELF4, PLXNA2, MAP4, ACAT2, GCLC, GRIA4, HSPA2, RHOG, RAB6B, PAK3, CD99L2, ADAM22, DHRS7B, PRKAR1B, ARHGEF2, EFR3B, SEPTIN3, C2CD2, GGT7, NEFH, RAB14, CAMKV, GPM6A, WDFY1, MT3, HSPG2, RAB3C, MOG, NDRG1, DPP10, TAGLN2, HNRNPM, S100A6, SLC60A1, PACSIN1, DDX6, ERLIN2, ARHGEF7, CHGB, CDC42, CHCHD6, BIN1, SCAMP4, AP2A1, ACTN1, FABP5, FGF12, USP9X, DGKB, ANLN, ATP6V1G2, TPP1, ERMN, VGF, PHF24, HGS, CEP170B, CPLX2, VPS26B, RNH1, MYH14, HAPLN2, GRIA2, NECTIN1, CIT, SLC8A2, SNX32, SH3GL2, SLC4A10, PKM, SLC9A6, PSMB4, DBN1, NPTX1, CYFIP2, DNPEP, RUVBL1, GAA, NANS, EEF2, SIRT2, ATP6V1E1, VPS35, ILF2, CAMK2A, BSN, FLNB, ANKMY2, DGKZ, CPPED1, TIPRL, MAP6, CCT4, DDX39B, KIF5B, CUL1, NEFL, LGI3, SEPTIN10, SYNGR3, DCAF7, ICAM5, MBP, SNCA, MAG, NAPG, ATP6V0C, ACTN2, MRPL19, PTPRN, DNAJA4, SLC1A4, PYGM, PRXL2B, SNX4, MECP2, SLC30A3, PTK2B, LRRC4B, CRIP2, ESD, TMOD2, GABBR1, PHGDH, GPD1, MPP1, WDR82, PGLS, NRXN3, JAGN1, SFXN3, VPS29, RPLP0, ANXA5, TMEM33, AARS1, SLC12A2, SYN3, TTLL12, COQ3, CRYM, TMT1A, NT5C2, CAMK2D, PAK1, RPS8, PLCD1, HRAS, PPP1R9B, MYL6, CRACDL, CDC42BPB, ANKS1B, SCAMP1, DLG4, DCAKD, H4C2, IQSEC2, HSP90AB1, AP3D1, HDHD2, NUMBL, CLIC4, NECAB2, SV2B, TBC1D24, NRXN1, PRKCE, RPL13, TJP2, GATM, NARS1, ACAA2, ITPKA, RPL31, ATCAY, LGI1, F3, NCS1, ABCA2, CRYAB, SIRPA, EIF5B, GABBR2, VPS13D, GDA, MAP1B, CDC42BPA, LANCL1, FERMT2, C2CD4C, BKGD, RAE1, CLCN4, APBA1, SOD3, SCG3, ICA1, VARS1, CRTC1, FASN, UBA5, SCN2A, EPB41L2, ASS1, KCNAB2, LIPE, RTN4IP1, GALK1, CNP, MRPL4, IPO7, MAPK1, PGAP1, NAPB, ATP2B4, SLC17A7, RBP1, CPNE2, PRPSAP2, SCO1, RRBP1, DKC1, SYN1, COQ6, CRYL1, HP, SARS1, DDAH2, STXBP5, HSPA1B, PKIA, XRCC5, GART, ARHGAP35, TSPAN15, SYNRG, ERP44, EFTUD2, CPNE6, BCKDHB, DHRS7, PYCARD, CBR1, TBC1D17, CARNS1, FARSA, PLXNA1, KIAA1671, PRMT8, LLGL1, PRRT2, MINK1, FMNL2, SDHAF4, GRK5, SV2A, SNAP29, PLEC, AP2B1, CTNND2, MTCH1, PLG, AP3S1, SYNPO, LY6H, LAMTOR2, AP2M1, SYNJ1, FGF1, SCYL2, SUPT16H, NSF, DGKQ, ACAA1, PDIA6, AKR7A2, ACO1, APOD, SHISA7, DLG2, LIMCH1, PHACTR1, FSD1L, TGM2, CIAO1, GLTP, TNC, ACLY, CNPY3, SH3GLB2, RAB3A, AP2A2, RTN1, NPTN, TPR, NAXE, SYNE1, MAP2, HBA2, LMNB2, CRTAC1, DHX36, SYN2, TOMM20, NAPEPLD, OPCML, CRMP1, CHL1, PIGT, CNTN2, TLN1, CCDC6, LMNA, FBXL16, MARK2, SYNGAP1, PPT1, SLC44A1, PADI2, EPB41L1, ACBD7, CSRP1, PDE1B, FN3K, BCAS1, PLA2G6, AKAP5, GPRIN1, CFL2, UBE2F, RAB35, H1-4, EPHA4, GSN, PALM, TUBB2A, TSLIG3B, KCNQ2, PSPC1, HADHA, JPT1, DNM1, MAST3, DIP2B, MSN, INA, CAPN2, SYT1, OLFM1, PRKAR2B, WDR13, PSD3, SMAP2, BRINP2, RAP2B, SGPL1, LRRC7, ATP13A1, MRAS, LCP1, HPCAL1, SARNP, ANK2, PMP2, NTRK2, HPCA, XRCC6, NECAP1, COX7A2, CCDC177, CCK, SORBS1, LZTS3, TUBA4A, SNAP91, H2AX, RTN3, TK2, DHX9, INF2, CNR1, KATNAL1, CADPS, MIX23, ANXA6

Column: CTM2-15-e70449-s002.xlsx-Table_S18-Unnamed_798
Genes (276): VCP, F13A1, PEX5L, TMOD2, KPNB1, GRIN2A, HSD17B12, CRYM, LGI3, MAPK1, SYN2, AKAP5, TPT1, FERMT2, NDRG1, ALDH1A1, UFD1, APBA1, GRB2, GON7, AIDA, HDHD2, FABP3, NECAP1, INA, CRIP2, DHRS7, GDA, SNX17, HPCA, HNRNPUL2, BAALC, XRCC5, DPYSL3, PIP5K1C, RPS26, PRXL2B, SORBS1, CLCN4, PTPRN, OPHN1, RPL12, PTPRK, NPTXR, ACTR2, LONP1, ACOX1, SUPT16H, INPP4A, PKIA, PDIA6, RHOG, SIRT2, GLOD4, CD99L2, SEPTIN5, H1-2, LUC7L, NEFM, JPT1, TAGLN2, ATP6V1G2, CHM, DGLUCY, RHEB, GIT2, DBNL, PMP2, EHD3, BCKDHB, NDUFA13, AHSA1, ATRN, SCN2A, CHL1, ATP2B4, SYN1, ANXA6, NAV1, MYH11, NPM1, KCNAB2, ICAM5, FLOT2, CA4, MBP, RASAL1, SCYL2, RPL18A, BCAT1, PHACTR1, SH3GLB2, PYGM, RLBP1, STX7, ENPP6, SCG3, RAB22A, OSBPL1A, CAT, CD82, LIMCH1, ADGRL1, ARHGDIA, APOD, PSMD4, ACLY, MTAP, ITM2B, RAB3A, PCBP2, CAMK2D, ABL2, CAMK4, PITHD1, NCAM1, EIF4G1, PRKCG, DPYSL4, SAMM50, RPS8, CDC42BPB, PGM1, CEP170B, GNG2, LASP1, MAL2, EEF2, EIF5B, ANO10, LY6H, CRMP1, TUBA4A, TMEM245, ATP8A1, BCKDHA, HNRNPK, PSMB5, ADGRL3, MT3, TMEM263, NUTF2, PABPN1, AIFM3, PFAS, PRKAR1B, NIPSNAP3A, FSCN1, PRXL2A, ACTG1, MARK3, SLC25A22, COPZ1, DPP6, MACROH2A1, GPRIN1, PLG, GJB6, RBP1, CNTN1, SEC16A, HSDL2, TGM2, HSPA4, CAP2, MAGOH, STX12, HSPG2, NECAB2, CAMKK2, NDUFB10, DHX9, NECTIN1, TXNDC17, PLXNA1, CCK, SFXN3, TOMM20, PYURF, STX17, LANCL1, PLBD2, AARS1, SLC8A2, RPA3, RPL36AL, SH3GL3, PEF1, EPRS1, NEFL, SDHAF4, FLOT1, SLC30A3, TNPO3, APEX1, NUP93, NDUFB2, HERC1, FKBP8, S100A13, IARS2, PAK3, CLASP2, AMBP, LGI1, ACAN, ARHGAP35, ABI1, HAPLN4, ZYX, ITM2C, FXYD6, ABI2, FBXL16, ATL1, ACTN2, STXBP6, IPO7, USP19, DKC1, ANK2, GART, PPM1H, PIGT, MINK1, CRACDL, PHF24, PSMB4, LAMTOR2, CAPZA1, POTEI, VGF, SNCG, ELOB, OGDH, CACNA1E, ATOX1, SYT1, COPA, STXBP5, DHRS7B, DKK3, ARHGEF9, EVI5L, RPLP0, FARSA, NRCAM, SYNRG, SLC2A13, FXR2, MAP4K4, TSLIG3B, GNPDA1, AGL, ACTN1, PTPRN2, CLYBL, NAPG, ADD2, ACSF2, CNPY3, C1QBP, MT-CO3, WDR7, CA2, NIT2, PAK1, RTN4IP1, FLNA, BAIAP2, COPS4, TLN1, NUMBL, GUK1, TMT1A, STX6

Column: CTM2-15-e70449-s002.xlsx-Table_S18-Unnamed_805
Genes (546): HADHA, DCLK2, ABI1, EPB41L2, CCDC6, FTL, ALDH1A1, ACTN4, CPNE6, IQGAP1, RNH1, KHSRP, PACSIN1, SHANK3, SIRT2, NELL2, DDX39B, PADI2, COL1A1, CRYAB, SYT1, B4GAT1, TGM2, PDIA4, ACAA2, CAMK2D, DNM1L, RPS8, EXOC5, PHACTR1, FASN, CTBP1, MATR3, MYEF2, TLN2, SYN3, ATP6V1C1, FTH1, PCLO, NDRG1, ALDOC, TNC, CDH13, MARK3, ATP6V1G2, PHF24, SEPTIN4, ALDH1L1, HARS1, SORBS1, SBDS, SNX32, INA, LAP3, LGI1, CHDH, ZC2HC1A, HPRT1, TMPO, HAPLN4, CORO1A, ITPKA, RAB3GAP1, STXBP5, DLG4, ASPA, NCAM1, MT3, ACYP2, APOD, CPPED1, PRAF2, DGKB, LASP1, GNB2, NDUFS5, PRKCE, LY6H, ARHGAP35, TUBA4A, LGI3, CPLX2, LRRC57, CCT4, DDX6, APPL2, DPP10, GPD1, MYH9, HNRNPM, TOM1L2, HSP90AB1, APMAP, GPM6A, HYOU1, CRACDL, ERAP1, SYNGAP1, MAP1B, RAB27B, PIP4K2A, PLIN3, LLGL1, PLD3, CAMK2A, CA4, GANAB, DDX3X, PDPK1, BASP1, NUDT3, STMN3, ANXA5, NRCAM, ARF5, PMP2, PLXNA1, UQCR10, RBP1, RAP2B, COX7A2, MRPL13, GPRIN1, GATM, GABBR1, CAMKK2, PSD3, BKGD, H1-10, UCHL1, ZYX, SLC1A2, HDGF, SNX6, HNRNPR, MBP, MECP2, MPP2, SNX4, PRRT3, SYN1, OSBPL1A, ADGRL3, PAK1, CACNG3, PCDH1, XRCC6, UFC1, MAST3, NCAM2, SLC4A8, ACTN2, PYGM, INF2, ARFGAP1, HSD17B4, HAGH, PSPC1, ROGDI, MAGI1, EFTUD2, GAP43, HSPA4, FLNA, FLOT1, MBOAT7, RHBDD2, TIPRL, C2CD4C, CEP170B, AP2A1, PPP3CA, CRYL1, PSMD4, DPYSL4, VPS29, SLC12A2, ARHGAP1, VGF, GART, CAT, RHOG, CLIC4, AP2B1, SIRPA, SLC30A3, DHRS7, EIF5B, PRKCD, ANLN, SORBS2, YWHAH, DLGAP3, MRPL11, MPP1, AK5, ARPC2, GSR, BCAS1, TPP2, CNTN1, DPYSL3, SFXN3, NDUFA6, FLNB, H1-0, ACAN, ABCB8, SH3GLB2, RPS3, RAB35, PSMB5, NAP1L4, FARSA, OSBP, DPP6, DKC1, HSPA1B, DHRS7B, NEFH, GRIN2A, PKIA, GDI2, AHSA1, NSF, EPB41L1, CAMK4, GNAO1, MYH11, ACSL6, RAB3A, PLEKHB1, OAT, SNAP29, HOMER1, SYNPO, ATP8A1, DNM1, H1-4, DKK3, GDAP1, TMED2, ACLY, PEF1, SLC1A4, PGM1, AP3B2, DIP2B, MAP2K1, HSDL2, KIF5B, EFHD1, RDX, PPT1, FARSB, LIMCH1, ADD2, SV2B, APBA1, TMED5, NAT14, SCYL2, PLXNA2, VCL, CNDP2, ADCY2, TNR, SNU13, LSAMP, GRSF1, CNTN2, RASAL1, GNG2, PDIA6, PRRT2, ARPC3, GLOD4, EHD3, AKAP5, FN3K, UBFD1, DMXL2, HAPLN2, TCAF1, CRIP2, EEF2, PANX1, NCKAP1, MYH14, NEFM, NAPG, RGS14, NUCLEOLIN, LRRC7, MAL2, STXBP1, HP, ENPP6, SLC44A1, PRKAR1A, RPL36AL, MOG, IAH1, STX12, LAMP2, CFL1, LYRM7, OLFM1, ABHD12, CCK, CLTA, BCKDHB, TLN1, EFR3B, KCNA2, STX1A, PACS1, CNTNAP2, NT5DC3, TAGLN, YARS2, VPS35, RAP2A, CAP2, KIF5A, FABP3, PRKCG, HNRNPC, BIN1, ANK2, CD9, HNRNPD, PAICS, STK11, MAPT, ATP2B4, WDR7, VPS26B, SYNRG, MAP4, PHGDH, CYFIP2, GABBR2, AGAP3, GDA, SERPINB6, PRXL2B, ITM2B, ACTG2, ERMN, TPRG1L, COQ3, ERLIN2, GCLC, MAPK1, DBN1, RAB3C, SCN2A, LINGO1, GFM2, SH3GL3, SARS1, DHX9, MFSD6, SCAMP1, CCDC177, ANKS1B, AKT1, NAPB, PDE2A, SNCG, HEBP1, CA2, LANCL1, HP1BP3, MZT2A, SEPTIN5, PYURF, PPP1R9B, OGDH, PPP3CB, CNP, CADM3, DMTN, PRKAR2B, SYN2, RAD23B, NECAB2, HNRNPUL2, MACROH2A1, KIF3B, CETN2, GNPDA1, SLC17A7, TFAM, POTEI, SYNGR3, INPP4A, LAMC1, COL6A1, MRPL10, XRCC5, AP2A2, ATP6V0C, DMAC2L, THEM6, PPA2, CHGB, CAMKV, ADGRL1, CBR1, EPHA4, SH3BGRL3, PABPC1, SEPTIN3, CDC50A, FXR1, BAIAP2, RPL12, DMWD, NPTXR, CRMP1, CRYM, HSPA2, SARNP, CIT, LMNA, AMER2, ARPC1A, NEFL, PODXL, SLC8A2, SCG3, HSPA4L, CRTC1, ABAT, NECTIN1, L1CAM, CHMP6, ENDOD1, MINK1, LIN7A, ATP6AP1, FMNL2, PPM1B, ATP6V0A1, ATP6V1B2, GRIA2, AP2M1, EEA1, ATP6V1E1, HRAS, GGT7, TBC1D24, VAT1L, H4C2, AP3B1, NCS1, EEF1B2, RPL23, BAALC, CBL, AARS1, CHCHD6, ACTN1, TSLIG3B, FXYD6, PCBP1, DPY19L1, ANXA6, PGM2L1, SYNJ1, KCNAB2, HSPG2, BCAS2, APOE, CARNS1, PLP1, VPS39, SV2A, ADAM23, GLTP, ATL1, GPC1, AMPD3, ERP44, DLG2, CPNE5, ADPRS, PSMC1, FLOT2, ATP6V1A, ATOX1, MYL6, FDPS, PLXNA4, BSN, TMT1A, MAPK3, CAPN2, TAGLN2, UFD1, NUMBL, APEX1, PTPRN, CHL1, SEPTIN10, DHTKD1, MAG, SAMHD1, CPNE7, GAK, GNG4, PCSK1N, LAMB2, CDH10, SYT7, AK4, QKI, QDPR, TJP1, MAP2, VAT1, NPTX1, VARS1, ATP5MG, TPR, RAB14, PIP5K1C, ETFDH, HERC1, RDH13, MSN, SLC6A17, PSMB7, PODXL2, TF, PPA1, GPD1L, GSN, AP3D1, GPSM1, PCMT1, CLASP2, ICAM5, DGKZ

Column: CTM2-15-e70449-s002.xlsx-Table_S18-Unnamed_812
Genes (290): MAPK3, SLC44A1, ANLN, CFL2, GLTP, LMNA, MRPS28, NCS1, AP2A1, MECP2, EIF4G1, GGT7, ATRN, TK2, TARS3, PHYHD1, LRP1, MAP4, QDPR, SLC8A2, PLD3, HAPLN2, PRRT2, NPTXR, CBR1, GSR, HBA2, MRPL43, HNRNPH2, FRRS1L, ARPC2, GABBR1, RAB1B, PHF24, RAP2B, AKT1, GIGYF2, CKAP4, GABBR2, SV2B, AKR7A2, SLC30A3, EPB41L1, STON2, TMEM245, RPS29, WDR13, BCAS1, UBA5, TMSB10, SRC, WDR7, FASN, CNP, CSRP1, SCN2A, CYB5R1, RAP2A, APOE, EIF6, SYNGAP1, BIN1, HACD3, NEFM, PURB, HLA-A, PADI2, PHKB, GNG2, APMAP, SYN3, LGI3, RGS14, KCNA2, DDAH1, PCBP2, NECTIN1, ENPP6, TMEM205, LANCL1, DCXR, NIT1, EPN1, TUBA4A, MBP, NDRG1, RAB3C, MRPL46, BAIAP2, ICA1, NEFH, CCK, SYN2, TTLL12, OPALIN, INA, PTMS, DMAC2L, ALDH7A1, AARS1, HSPA2, GUK1, IGSF21, ACSS2, SLC9A6, MTAP, ANXA6, CTSB, CCT2, SFXN3, OPCML, ALDOC, PKIA, MAPK1, URM1, MT3, ACO1, PSMC1, LPCAT1, MECR, SEPTIN3, RPL31, SELENOW, RAB2A, VDAC2, ACTN2, PTPRK, PTPRN, SARNP, TESC, PIP5K1C, PDE1B, ACAN, CRIP2, PPM1B, CA4, CACNG3, MAP7D2, MAST3, SLC4A4, NEFL, ATP6V0A1, RPA3, SH3GL3, NES, MRPL4, CLIC4, SOD2, ATP8A1, DHTKD1, GBP1, UBE2Q1, PHACTR1, NAXE, NT5DC3, PGK1, HINT3, LGI1, CNTN2, VPS35, HDGF, SPG7, PFAS, RAB35, COPS4, SLC13A5, DDX39B, SV2A, EXOC5, STXBP5, UFC1, CAMKK2, PLG, GNPDA1, CA1, HEBP1, HYOU1, GART, CIT, RLBP1, PPM1F, SEPTIN10, RPL32, RTN4IP1, WDFY3, SH3GLB2, NSDHL, RIMS3, SACM1L, ACAA2, DNM1L, NUMBL, HDDC3, FMNL2, RASAL1, INPP5K, ACSL3, RPS19, NTRK2, PLA2G6, STX12, CLASP2, PRELP, ACAT2, ATP2B4, SLC1A2, PRKCG, MYCBP2, MPP1, PYURF, ANK2, CCDC177, UFD1, ATL1, HDHD2, CNPY3, ATP6V1G2, CRYAB, ARFGAP1, KCNAB2, ABCA2, PABPN1, FXYD6, PPP3CB, MAG, DDX1, ATP2C1, ATP6V1C1, HADHA, GCLC, ERMN, RPLP0, KHDRBS1, PPT1, S100A13, CAMK2D, NELL2, AHSA1, HSPA4, ANKMY2, PYGB, DNM1, DKC1, PBLD, WDFY1, TRAPPC12, SYT7, ITM2C, COX7A2, DMXL1, NBAS, HNRNPUL2, CDC50A, CCDC127, SIRPA, SLC17A7, C1QB, IPO7, MACROD2, CA2, ZYX, SCG3, AZGP1, FERMT2, SYT1, PEF1, PLXNA1, ACTN1, SEPTIN4, NDUFB8, SIRT2, NTMT1, ARL1, GPD1L, AGAP1, EHD3, ACTR1A, ATP6V1A, SAMM50, FN3K, CYB5R2, MOG, SCO1, SEC23IP, ATP8B3, PEX11B, VCP, DPYSL3, PMP2, MAP1A

Column: CTM2-15-e70449-s002.xlsx-Table_S18-Unnamed_819
Genes (435): TOMM20, ACYP2, HSPA4, PFKP, SYT1, RAB3C, DDI2, PACSIN1, CAMK4, CUTA, CADM3, VAT1L, MROH1, CACNG3, RAB6B, PHF24, DHX9, SERPINC1, ACTR2, HSDL2, MOG, CPNE5, PCDH1, DGKQ, KARS1, ADGRL1, RPL12, CD99L2, DMAC2L, SLC17A7, PRRT1, ATP6V1C1, SRCIN1, RPS6, ATP6V1B2, TPP2, RAP2A, EIF5B, ANXA6, GLTP, SLC17A6, LGI3, PBXIP1, LAMC1, CAPZA1, TOMM70, MRPL19, TUSC2, RPS12, BABAM2, WDR7, L1CAM, PPP3CB, SYN3, HTRA1, MBLAC2, RDX, SRSF3, PHYHD1, AP2A2, TXNDC5, FIG4, NSF, SYNJ1, DYNC1LI2, CDC42, GPD1, WASHC5, QPRT, SSR1, ICAM5, RASAL1, CLIC4, PLPPR2, UQCR10, KHSRP, C1QL3, ALDH4A1, RNMT, EEF2, ATP8A1, PDE1B, NRXN1, FLOT2, STX4, CAMK2D, NECTIN1, HAPLN2, NUMBL, BCKDHB, HBB, C2CD2, ATP6AP1, PCP4, DLG2, SUPT16H, ACAN, HSPA2, PHGDH, ADGRL3, CLASP2, GGT7, LGI1, FXR2, TPMT, RPS9, SHTN1, ATP6V0C, TLN1, ANKS1B, PYGB, TLN2, SV2A, QKI, HBA2, CRAT, PTPRK, CCDC43, STXBP1, CTNNB1, CHDH, SLC44A1, SLC4A10, RAP2B, MADD, ITPKA, TMLHE, SH3GLB2, WDFY1, SCYL2, NPTX1, NPM1, EML2, SRSF9, PEX11B, SLC1A2, AARS1, ALKBH4, GNG5, PMPCB, HS1BP3, BIN1, GDAP1, GCLC, RPS4X, BCAS1, LPCAT1, ZYX, STXBP5, H4C2, AKR7A2, HSPA1B, HNRNPUL2, LYRM7, MAP1B, RUFY3, GABBR2, CIT, CA2, SAMM50, NEFH, TP53BP1, MYO18A, MTCH1, IGLON5, SCN2A, TMX2, CA4, FXR1, NEFL, H1-4, CHL1, SIRPA, DPP6, SYN2, NECAB2, WDR13, GAA, MINK1, TMED2, GNAO1, NPTN, ANXA5, SYNGAP1, SIRT2, GABBR1, NDRG1, PLXNA1, FLOT1, TGM2, ATP6V1A, VPS29, LCP1, ANK2, ANKMY2, RAB14, MPP1, RNH1, CPQ, LASP1, IAH1, NAP1L4, ATP2B4, EPN1, PMM1, RAB35, KATNAL1, SYT7, NCS1, CBARP, FLNB, MARK3, PSMB1, XRCC6, PRRT2, DNM1L, AGRN, HPCA, ASPA, PRXL2B, CDC50A, PFN1, SH3GL3, TMED5, VDAC2, MVP, RPL36AL, IQSEC2, UFL1, SEPTIN3, KYAT3, OAT, ALDOC, TPPP3, DLG4, VPS35, GARS1, SNAP91, FERMT2, SNRPD2, APMAP, LIPE, HNRNPA2B1, SLC30A3, POLR2B, LIMCH1, CCK, FMNL2, PDK1, CNP, MIX23, CNTN2, CYB5R2, TMEM245, GDI2, FYN, HACD3, SEPTIN5, SLC9A6, MAG, INA, LGALS3BP, HADHA, TTLL12, NUCLEOLIN, RBP1, MECP2, DDAH2, ACAA1, ABHD12, BKGD, NEFM, AP2A1, MSN, ERMN, GNG2, MAST3, PSMD4, AHSA1, CTBP1, TBC1D24, AP2B1, TAGLN, GPD1L, ENPP6, CRYAB, PHPT1, SEPTIN4, LMNB2, PKM, DPP10, MECR, INF2, PRKCG, AP2M1, MYH14, SCG3, KIAA0513, RAPH1, PCBP1, OPCML, SNX17, KCNAB2, VPS26B, ACTN2, PSME1, CBR1, CPPED1, SYN1, ATP2B1, ANXA2, STX1A, DARS2, SLC1A4, H2AC6, ANLN, MARK4, SYNPO, SEMA6D, ARRB1, APOD, TJP2, NIPSNAP3A, EPHA4, HNRNPM, CAMSAP1, TOR1AIP1, PADI2, SV2B, DPP3, ITPR1, HEBP1, PRKAR2B, CYB5R1, UBXN4, HSPG2, CTNND2, ALDH1A1, SNX32, ITM2C, FXYD6, PGLS, SLC6A17, ACTN1, EEF1D, MRAS, BAIAP2, MAPK1, ARHGAP35, PRKACA, EXOC8, PMP2, CNR1, ERLIN2, EFEMP1, MBP, SLC25A1, ATP8B3, COPS4, CAT, LRBA, GABRA3, LMNA, DMXL2, EHD3, MAP4, LAP3, MAP1A, NAPG, PLEKHB1, GART, C2CD4C, NDUFB8, PTMA, GDA, PLS3, GSTO1, MTAP, SLC25A4, LANCL1, CHMP6, KTN1, SLC8A2, PSMA2, CLCN4, CARNS1, IPO7, KCNA2, PIGT, H2BC7, EPB41L1, NARS1, RAB3GAP1, PRAF2, AIFM1, PDIA4, MACROH2A1, ANXA1, PFAS, AP3B1, TAGLN2, MYCBP2, ICA1, PLIN3, LY6H, SCO1, XRCC5, ACAT2, NECAP1, OSBPL1A, FLNA, GPC1, HDGF, PLXNA4, SFXN3, HK1, PGK1, PIP5K1C, CP, ACO1, PHACTR1, RHEB, FUS, PSD3, ATL1, ACLY, PDE2A, LGALS9, HARS1, TUBA4A, FABP5, RAB3A, AGPAT5, SYNGR3, ARL6IP5

Column: CTM2-15-e70449-s002.xlsx-Table_S18-Unnamed_826
Genes (180): IQSEC1, EIF5B, UQCRC2, CNTNAP5, APBB1, ERLEC1, CHRM1, CCDC92, ADAM22, CRYL1, TMPO, CDH10, DNAJC5, OTUD7B, RPS25, BDH1, SNX4, IQSEC2, EEA1, ABCB8, STS, ENO2, ADK, PRMT8, MYL6B, SIRT2, COPS4, MPP2, FMNL2, APOD, UFC1, AARS1, LRPPRC, AKAP12, DCTN1, SLC22A23, ELP3, RPS6, LRRC75A, ADRM1, STT3B, ERMN, IDH3B, FERMT2, ATP5PF, GJB6, NDRG1, AUH, FH, ACTR1A, LIMCH1, CNDP2, RAB14, PSMB4, SUPT16H, TIMM9, NDUFV1, PFAS, IDH3G, CPNE5, IARS1, G3BP2, DHTKD1, CIAO1, ASRGL1, LDHD, MBOAT7, PSMD4, TARS3, SART3, SORBS2, CCNF, WNK2, CLASP2, COMMD2, SMAP2, HSPA1B, CAPZA1, SIAE, AHSA1, AQP4, RHOT1, PCCA, EPN1, ABHD10, HECTD4, SF3B4, SHISA4, RAB11FIP5, NES, PIP4K2B, SLC13A5, BCKDHB, AGK, CTBP1, DLST, FASN, SYNCRIP, ARL8B, PDHB, INPP5J, ACAT2, RTN4, LLGL1, PRKAR2A, SEPTIN10, EVL, PRXL2A, EXOC5, PHYHD1, DGKZ, FRRS1L, AGPAT5, RPL31, LANCL1, BIN1, LYSMD1, OGA, RPS13, TMLHE, DEK, SPARCL1, ITM2C, XPO7, STX4, UBE3A, DKC1, AKAP5, VGF, CPNE4, STUM, ARPIN, ELAVL4, GLUL, PURB, UBE2N, GRIN2A, SHANK3, DNAJB1, RAP1GAP, MMAB, GPR37L1, GNB2, TMEM245, PPME1, NDUFAF6, DNAJA3, CAPNS1, TTC7B, HSPA4, GAN, ARMC1, HNRNPUL1, TRAPPC11, PCCB, PMPCB, ESD, NAP1L4, TAB1, MARCKS, PCYT2, PTPA, MAP1B, GIT2, PPM1F, SLC12A2, MAP2K4, OPA1, HNRNPH1, GDPGP1, EIF3H, EIF2B1, ARRB1, ABCA2, NDUFAB1, DLGAP1, PTPN11, CDC42BPA, NCKIPSD, TOMM20

Column: CTM2-15-e70449-s002.xlsx-Table_S18-Unnamed_833
Genes (153): WDR45, MAGI2, AZGP1, MYO1C, CACNG8, GNG7, LONRF2, AGPAT4, RPS19, ASRGL1, NAPG, SEPTIN10, ATP2B4, GIGYF2, DDI2, SNX17, NAPEPLD, TMX2, CD99L2, CLCN4, OSBPL1A, VAPB, RNMT, AKT1, CELF4, MSI2, MECR, LANCL1, TUBA4A, EIF5B, GALM, KCNMA1, MAP1B, COA6, EPN1, PRMT8, TSPAN15, UBE2Q1, AHSA1, PSD3, MTCH1, TOP2B, PSMB5, ACLY, STMN3, HYOU1, RPL12, PSMC3, AP3B1, FXR1, PIGT, SLC27A1, ACADM, C1QB, PSMA2, SUPT16H, PHYHD1, EFL1, SCOC, GUK1, SCN2A, ANXA6, UGP2, CNTN2, TMEM132A, CCK, CTSB, SERPING1, SIRT2, BASP1, C1QBP, PABPN1, LIN7A, MRPS34, COPB1, RAE1, GMPR2, BIN1, CRBN, PHKB, CFL2, HDHD2, KIF5B, CRIP2, TUBB2A, IARS2, SLC13A5, LYRM7, RAB35, SEC14L2, BLOC1S2, CYB5R1, ASNS, PRELP, PCP4, COPS2, PIP4K2B, PYGB, FARSA, STX7, STXBP5, SFPQ, NAXE, NUCKS1, CACNA2D2, ACTR1B, CUL1, CLASP2, SEC23IP, SLC41A3, H2AC6, CPLX2, TTPAL, SACM1L, CRACDL, RPS12, DKK3, BCKDK, IDH3A, TARS3, PDK1, PSMD4, RAB37, GCN1, MAG, HSPA4, GRIN2A, CMBL, COQ5, COPS4, HCFC1, SIRPA, SEPTIN5, CA2, GFAP, PDPK1, IGSF1, PBLD, AIFM3, SEZ6L, GRK5, NAA10, DNAJA1, RPS6, LGI1, STXBP6, ICA1, F3, IGSF21, DBN1, CCDC88A, TMT1A, AIP

Column: CTM2-15-e70449-s002.xlsx-Table_S18-Unnamed_840
Genes (201): DDX19A, HDAC2, SLC25A10, NPTXR, PPP3CB, MFSD6, KRT1, H1-4, ELAVL4, TRAPPC11, MAPK8, RPS4X, GLMN, COPS5, ADH5, PCMT1, UBE4B, SEPTIN4, RPL22, RPL28, AFDN, MYO5A, ANXA6, CYTH2, GSTO1, S100A16, USP5, CD9, CDC37, ABHD14B, MECR, CISD2, DMXL2, CARS1, HNRNPL, PSMD11, CACNA2D1, NDUFC2, VARS1, PGAM1, SNRPA1, RUVBL2, PTBP1, RPA1, NTRK3, SPTBN1, SPTBN2, VPS13D, HNRNPU, RPSA, CYFIP2, SLC25A46, CAMKK2, PRKCB, ATAT1, UBA2, CYLD, BSN, DNAJA3, GLO1, ERLIN2, SHANK2, ANKFY1, CRIP2, MCTS1, SLC6A7, KTN1, RAP1A, DFFA, WDR82, NUDCD3, UQCRB, CHMP1B, VPS52, HEBP1, SYNGR1, SHMT2, PALM, STXBP5, ATP6V1H, PYGB, ATP6V1C1, ILF2, EXOC6B, PITHD1, MTMR7, DYRK1A, ARHGAP44, PCSK1N, RPL17, LMBRD2, ABCA2, OXR1, THRAP3, AJM1, ADSL, DCPS, ASPA, INA, COX7B, STOML2, SYNGR3, CMAS, RPL34, GSTP1, LUC7L2, RPL8, GSK3B, ATCAY, STX18, RAB5B, PPIB, PTGDS, PRKCG, HSD17B4, SYT7, SHTN1, ALDH6A1, DCTN4, USP47, DDX39B, LRPAP1, SOD1, DDRGK1, PACS1, STOM, ACTR3B, EPN1, PPME1, LMNA, GFAP, ITGA6, IDH3B, PSMF1, PTPRK, DNM3, SYNJ1, SRGAP3, EXOC7, CPM, LINGO1, PLD3, GNA11, NCLN, TAF15, SLC32A1, ASPHD1, NOLC1, HUWE1, ERP29, GRHPR, PFAS, MRAS, RBP1, ATXN2L, LYPLAL1, HNRNPR, NECAP1, MTX2, RAB21, AQP4, CPNE5, H3-3A, ADCY9, GIT1, HPRT1, ATP5MG, SCYL1, HNRNPC, SUPV3L1, UQCRC1, RELCH, H2BC7, TRPM1, ABLIM1, SFXN5, IPO9, UBE2M, AKAP10, UQCRC2, RAB14, DBNL, GMPS, UBA1, TMX1, LAMTOR3, TALDO1, OMG, EPRS1, DGKB, BAIAP2, SYNGAP1, VWA5A, MAT2A, ELMO2, ACTR10, ERC1, PRPF8, YBX1, WASHC3, RPL36

Column: CTM2-15-e70449-s002.xlsx-Table_S18-Unnamed_847
Genes (259): CUTA, RPS7, HLA-A, CDH13, CYC1, AP3B2, EPHA4, HMGN2, ATOX1, FAM3C, SCG3, CYFIP2, HECW2, ACSBG1, SAR1B, CAMK4, CHL1, RPN1, CAMKK2, TRAPPC3, FBXL16, DLG2, SLC8A2, AP2B1, LMNA, RPL17, ACTR3B, DDT, PTPRK, SH3GL1, COPS3, CTNND2, SHANK2, ANLN, UBE4A, GSTO1, EPB41L2, FLOT1, SYNGR1, UFC1, COL6A1, SCOC, DIP2B, ATL1, NME2, MBP, GPD1, MATR3, PIK3R1, ANXA2, RPH3A, SGPL1, CAPN2, ENPP6, KTN1, LGI3, TRIO, RHOG, BPHL, DIRAS1, RDX, PACS1, ECSIT, SGIP1, NECTIN1, PTGDS, GJB6, GLRX3, SEPTIN4, PTPRA, CTNNA2, CRTAC1, RPL36, PLP1, SLC44A1, SHTN1, HSPA4L, MVP, PGAM1, TAB1, RPL3, CTTN, ACYP2, PMP2, MARCKSL1, SLC30A3, STOM, CS, ANXA5, GPCPD1, SYNGR3, CAPS, PRKCSH, CRACDL, CAMK2D, TUBA8, DHTKD1, PPFIA3, IDH1, CNTN1, BCAT1, NEFL, CHGB, HCN2, GPRIN1, MPP1, STAM, GIPC1, SPR, MCTS1, HADHA, FXYD6, RTN1, CA2, ASPA, PACSIN1, RUFY2, MYO5A, FTH1, WDR11, ACAN, DPP10, LSAMP, HDGFL2, RTN3, SYT2, MAPT, HDDC3, MRI1, PDE2A, MAPK10, L1CAM, GNB5, ARHGEF7, DDOST, SEC22B, RTCB, FAM241B, ANXA1, ABHD11, PRKCG, ATP6V0C, DENR, ATP2B1, ATRN, WIPF3, CBR1, HADHB, PLIN3, HSPA12A, QPRT, COTL1, SYN2, RABGAP1, ELAVL4, PADI2, GRHPR, TBC1D24, CTNNB1, MTMR10, CAMKV, GLTP, NRXN3, SLC17A7, CRBN, CARNS1, CASTOR2, RNH1, CNTNAP2, TJP2, COQ5, MYH9, EIF2B3, XPO1, CRYM, FN1, FHIT, PLCB1, AARS1, HLA-B, CNOT12, GOLGA7B, NEFH, BSN, BAIAP2, RYR2, TPM1, OPCML, MARCKS, ANXA6, ITSN1, RPS18, THEM6, LY6H, ZNF428, HAPLN2, NUMBL, PPP1R9B, DYNC1I1, SMU1, PPP3CB, CAMSAP3, FLOT2, PTRHD1, ABLIM2, STX8, SNX6, NID2, PRRT2, GNPDA2, SYP, CST3, SH3GL2, PIP5K1C, USP10, SEPTIN2, ACLY, RANBP3, CRYAB, INA, SYNGAP1, RAB1A, ANK2, CD99, CYLD, TLN2, PAK1, RPL28, CAPNS1, CASKIN1, PGM2L1, ARPP19, PCLO, AGT, CNP, SORBS2, SHANK3, ASPHD1, GPX4, SPATA20, OXR1, AJM1, SYT1, PFAS, PDK1, RACK1, NDUFA10, PALM, LAMC1, NTM, SVIP, USO1, NEFM, CALB1, AGAP2, TF, PCDH1, RAB35, GFAP

Column: CTM2-15-e70449-s002.xlsx-Table_S18-Unnamed_854
Genes (158): CCZ1, IFIT5, FLOT2, SYNGAP1, ACOX3, CHN1, BIN1, ACYP2, PSPC1, TPPP, NEDD8, USP14, UQCRB, EIF2S1, YLPM1, EXOC5, OLFM3, RNF126, APOL2, STX12, SYT2, RPS20, NUDT9, EPHA4, SNRPA1, CAMK4, MCRIP1, PFAS, NPTX2, PRMT1, CNTNAP2, PDCD6IP, ABCE1, ACSF3, DARS1, ESYT2, CPNE8, YARS1, CDK14, PYCARD, CNTN1, RUFY2, PDIA4, RACK1, ACTR10, STOM, ANP32A, CADM1, ERH, FAM241B, HYCC2, SFXN3, UQCRC1, PRUNE2, TMEM126A, PGAM1, SORBS2, DHTKD1, PCCA, PLBD2, FH, TXNDC17, ISOC2, TXN, ERO1A, OTUB1, GDE1, LINGO1, TUBB6, SCAMP5, CHMP1B, ECH1, CAMKK2, OCIAD1, DPP10, TAOK1, PITHD1, NDUFS2, DOCK3, H2AC6, RAB8B, ITIH4, CTTN, LPP, SH3GL1, NCAM2, RPS18, GATD1, HCN1, UBE2N, IDH2, ITGAV, NRGN, PRR36, NDUFA10, CCDC43, RNF214, DLGAP2, PGM2L1, CERS1, APBB1, CD99, ACOT1, TRIM23, ARCN1, RRBP1, PSMB7, PPP3R1, CYTH2, CHGB, PPIB, CDC37, NECTIN1, PCMT1, HSD17B4, LDHB, RPL3, ORM2, NTM, SNTA1, LDHA, CACNA1E, GSTO1, ACSBG1, NDUFA6, CACNA2D1, GYS1, CA4, CHGA, ATP6V1F, PCYT1A, RPL22, VKORC1L1, NDRG1, TRAPPC11, RANBP6, RAB8A, GRIA1, RPL32, COX7B, PODXL2, AJM1, RIMS3, S100A6, PCDH1, TMX3, HOPX, NPTX1, SLC1A3, SLC32A1, KIF5B, ATP5F1C, PCP4, RPL28, GJB6, FLOT1, RPL36, IDH3G

Column: CTM2-15-e70449-s002.xlsx-Table_S18-Unnamed_861
Genes (138): EPDR1, TPP1, EVL, CARS1, STOM, GDAP1, SNRPC, MCRIP1, CDC42EP1, BAIAP2, NOP58, BNIP1, SNRPB, ACTR10, ATP2A2, KIF3A, STX1B, NRXN1, GLMN, TRA2B, TRPM1, GJB6, ASRGL1, CHMP1B, ETF1, SETD3, CD99, DGKA, TEX2, MMAA, TMEM126A, CHMP4A, IST1, CYB5R2, RPL36, PFAS, PIP4P2, STXBP6, ACSBG1, PIK3R1, ATIC, FRMD4A, CHGB, SBF1, APMAP, CBARP, NPTXR, ATP2B1, KLC1, CKAP5, SORBS1, HSD17B4, MPP2, GPD2, ITGAV, PFN1, NDUFB5, NLRC3, ALDH3A2, UFL1, SRR, CACNA1E, FAM241B, UBXN6, SYT2, SDHC, CCDC177, MFSD6, PRKRA, ADD3, PGM2L1, SERPINC1, C2CD2L, PFKFB2, NOLC1, SORBS2, TPPP, AKAP10, PTGR1, GRK2, NID1, HDGFL2, APOE, PTGDS, BID, SUB1, CPQ, OLFM3, CDK14, MTMR7, MATR3, UBL4A, STX8, USO1, VPS26B, LYPLA2, PRRT1, MCTS1, PIR, DARS1, VPS53, TRIM23, TNPO1, RRBP1, ACOT1, MSRA, GNPDA2, SOD1, NDUFA10, RBM14, COL6A1, THTPA, CERS1, PLA2G6, NEDD8, HIP1, ARCN1, TMED7, MX1, RFK, RPL4, IDH3B, APIP, TTPAL, C1QA, ARHGEF6, ITIH4, HACD3, CCT8, DNM1L, AJM1, GPS1, QPRT, PTPRK, SLC24A2, CDH13, UBA2, TCP11L1

Column: CTM2-15-e70449-s002.xlsx-Table_S18-Unnamed_868
Genes (151): APBB1, RPL36, STX1B, TOMM20, WFS1, SIPA1L1, DIRAS1, PLD3, RPA1, PRPF8, PSMA2, CD99, NUP160, LRPAP1, KRT16, COPS2, GUCY1A2, DGKG, RAB5B, MRPS25, PGAM1, AARS2, MOB1B, NDUFS6, TAOK1, ACAP2, LSM8, AP2B1, GLYR1, GSKIP, CHMP1B, GPCPD1, AUP1, SGPL1, SYNM, HSD17B4, SEPHS1, FRY, PODXL2, SPTB, PBDC1, CARM1, CYLD, LPP, TAGLN2, PDHA1, OTUB1, ELAVL4, ERP44, HEXA, RUFY2, AJM1, MCAT, NUDT9, PTGDS, PCDHGC5, VARS1, TP53BP1, STOM, SULT4A1, RBM14, GSTO1, SLC25A27, CNTNAP2, NTMT1, CIAO1, LIMS1, COX5A, RGS7BP, WDR82, LZIC, SHANK2, CORO1B, HPRT1, ME1, VSNL1, CDH13, SEPTIN5, HNRNPU, PHYHIPL, SNRPA1, PLCXD3, LSAMP, SCAMP1, ADCY2, PYCARD, UROD, TCEAL5, PRKCE, CPNE6, STXBP5, CAMKK2, SHTN1, NHLRC2, CFB, CDC42EP1, EFHD2, LONP1, ACOX3, UBA1, NCS1, HPCAL1, PC, HDGFL2, UBA2, ACTN2, PRKRA, CELF4, MRPL4, GNAI1, HAPLN4, GJB6, TOP2B, EVL, CNTNAP4, CKMT1B, PGAP1, CENPV, TMEM65, CPSF7, STX8, SPAST, TECPR2, MSN, RNF126, CACNA2D1, CTNNA1, PACS1, CPD, CPQ, SDHC, ATE1, SEC61A1, UGT8, PIN1, SDSL, STOML2, CAPS, PCMT1, HEBP1, MRPL46, KTN1, VTN, SCN2A, ERP29, ATP5PO, PDK1, CST3, WIPI2, FAM241B, CDC42BPB
